Paper: PMC11088709
Source: Rummagene, which extracts columns of genes from supplementary tables. Genes are given as human symbols even where the study used another organism, and not in the table's order.

Column: 41598_2024_Article_61482.nxml-Table_5-Protein_name
Genes (15): CD109, CD163, CD164, CD19, CD4, CD68, CD69, CD8A, CDH2, FUT4, ITGAE, MRC1, NCAM1, PECAM1, PTPRC

Column: 41598_2024_Article_61482.nxml-Table_5-Gene_name
Genes (21): CD109, CD163, CD164, CD19, CD3G, CD4, CD68, CD69, CD8A, CDH2, DES, FUT4, ITGAE, ITGAX, KIR3DL1, MRC1, MS4A1, NCAM1, PECAM1, PTPRC, VIM

Column: 41598_2024_Article_61482.nxml-Table_6-Protein_name
Genes (5): KRT18, KRT19, KRT7, KRT8, VEGFA

Column: 41598_2024_Article_61482.nxml-Table_6-Gene_name
Genes (7): ARNT, EPAS1, KRT18, KRT19, KRT7, KRT8, VEGFA

Column: 41598_2024_Article_61482.nxml-Table_8-Gene_name
Genes (5): MAP2K1, MAP2K2, MAPK14, PIK3C3, PRKCA
